Source: Rummagene, which extracts columns of genes from supplementary tables. Genes are given as human symbols even where the study used another organism, and not in the table's order.

Genes (22): PDHA1 DLD HSPA8 PCCB NNT NDUFS1 ANXA2 OGDH PDHB SDHA ANXA6 ATP5PD ETFDH ATP1A1 IMMT ACADM HADHA PDHX MMP27 DLAT COX4I1 ACTG1
Column: 41467_2025_56171_MOESM1_ESM.pdf-0-Gene

Paper: PMC11754459
